Paper: PMC7802772
Source: Rummagene, which extracts columns of genes from supplementary tables. Genes are given as human symbols even where the study used another organism, and not in the table's order.

Column: datasheet1.xlsx-Perseus-LFQ-IBAQ-Unnamed_72
Caption: Click here for additional data file
Genes (704): A1BG, A2M, ABI3BP, ACP2, ACTG1, ACTN4, ADAM9, ADAMTS1, ADGRL1, ADH5, ADH7, ADM, AEBP1, AFM, AGA, AGRN, AGT, AHCY, AHSG, AKR1B1, ALAD, ALB, ALCAM, ALDH1A1, ALDH3A1, ALDH7A1, ALDOA, ALDOC, AMBP, ANG, ANGPTL7, ANK1, ANXA1, ANXA5, APCS, APLP1, APLP2, APOA1, APOA2, APOA4, APOB, APOC1, APOC3, APOD, APOE, APOH, APOL1, APOM, APP, ARG1, ARSA, ARSB, ASAH1, ASS1, ATAD2, ATP5F1A, ATP6AP1, ATP6AP2, ATRN, AZGP1, B2M, B3GALNT1, B4GALT1, B4GAT1, BASP1, BCAN, BLMH, BLVRB, BOC, BTD, C1QA, C1QB, C1QC, C1QL1, C1QTNF5, C1R, C1RL, C1S, C2, C3, C4B, C5, C6, C7, C8A, C8B, C8G, C9, CA1, CA14, CA2, CA3, CACHD1, CADM1, CADM2, CADM3, CADM4, CALML5, CALR, CANT1, CANX, CAPG, CAPZA1, CARTPT, CASP14, CAT, CBR1, CCL14, CCL18, CCN2, CD14, CD163, CD44, CD55, CD59, CDH13, CDH2, CDH5, CDH6, CDHR1, CDON, CDSN, CFB, CFD, CFH, CFHR1, CFHR2, CFI, CFL1, CFP, CHGA, CHGB, CHI3L1, CHIT1, CHL1, CHRDL1, CKB, CLEC3B, CLN5, CLSTN1, CLSTN2, CLSTN3, CLU, CLUL1, CNDP1, CNTFR, CNTN1, CNTN2, CNTN4, CNTNAP2, COCH, COL12A1, COL15A1, COL18A1, COL1A1, COL1A2, COL2A1, COL6A1, COL6A3, COL9A1, COL9A2, COL9A3, COLEC12, COMP, COTL1, CP, CPAMD8, CPB2, CPE, CPN1, CPN2, CPQ, CPS1, CPVL, CPXM2, CREG1, CRISP3, CRP, CRTAC1, CRYAA, CRYAB, CRYBA1, CRYBB1, CRYBB2, CRYGC, CRYGD, CRYGS, CRYZ, CSF1, CSF1R, CST3, CST4, CST6, CSTA, CSTB, CTBS, CTSA, CTSB, CTSC, CTSD, CTSF, CTSH, CTSL, CTSO, CTSS, CTSZ, CUTA, CYTL1, DAG1, DBI, DCD, DCN, DDR1, DEFB1, DIPK1C, DKK3, DNA2, DNASE2, DPP7, DSC1, DSC2, DSC3, DSG1, DSG2, DSP, ECM1, EFEMP1, EFEMP2, EFNA1, EFNA5, EGFLAM, EIF4A1, EMILIN1, ENDOD1, ENO1, ENO2, ENPP2, EPB42, EPDR1, ERAP1, ESAM, EXTL2, EZR, F10, F12, F13B, F2, F5, F9, FABP5, FAH, FAM3C, FBLN1, FBLN5, FBLN7, FBN1, FCGBP, FCGR3A, FETUB, FGA, FGB, FGFBP2, FGFR1, FGG, FLG, FLG2, FLT1, FMOD, FN1, FOLR1, FRZB, FSTL1, FSTL4, FSTL5, FTH1, FTL, FUCA1, FUCA2, GAA, GALC, GALNS, GALNT1, GALNT10, GALNT2, GANAB, GAPDH, GAS1, GAS6, GBA1, GC, GDI2, GGCT, GGH, GLA, GLO1, GLOD4, GM2A, GNPTG, GNS, GOLIM4, GOLM1, GOT1, GPI, GPLD1, GPNMB, GPR37, GPX1, GPX3, GRIA4, GRN, GSN, GSR, GSTO1, GSTP1, H4C1, HABP2, HBA1, HBB, HBD, HBG1, HEBP2, HEXA, HEXB, HGFAC, HNRNPA2B1, HP, HPR, HPRT1, HPX, HRG, HRNR, HSP90AA1, HSP90AB1, HSPA13, HSPA5, HSPA8, HSPB1, HSPD1, HSPG2, HTRA1, HYOU1, ICAM2, IDH1, IDS, IGF2, IGFALS, IGFBP2, IGFBP3, IGFBP4, IGFBP5, IGFBP6, IGFBP7, IL1RAP, IL6ST, IMPG1, IMPG2, ISLR, ITGBL1, ITIH1, ITIH2, ITIH3, ITIH4, ITIH5, ITM2B, ITM2C, JAM3, JUP, KDR, KERA, KLK11, KLKB1, KNG1, KPLCE, KPRP, KRT1, KRT10, KRT13, KRT14, KRT16, KRT17, KRT18, KRT2, KRT4, KRT5, KRT6A, KRT6B, KRT77, KRT78, KRT8, KRT80, KRT9, LACRT, LAMP1, LAMP2, LBP, LCN1, LCN2, LCP1, LDHA, LDHB, LECT2, LGALS1, LGALS3, LGALS3BP, LGALS7, LGMN, LINGO1, LMAN2, LOC102724971, LRG1, LRIT1, LRP1, LRP2, LRP8, LRRC4B, LRTM1, LSAMP, LTA4H, LTBP1, LTBP2, LTBP3, LTF, LUM, LYNX1, LYPD3, LYVE1, LYZ, MAN1A1, MAN1C1, MAN2A2, MAN2B2, MANBA, MAPT, MBL2, MCAM, MDH1, MDK, MEGF10, MEGF8, MET, MFAP4, MGAT1, MGP, MIF, MINPP1, MMP2, MSLN, MSN, MST1, MTAP, MTPN, MUC16, MYH9, MYOC, NAGA, NAGLU, NAXE, NBL1, NCAM1, NCCRP1, NECTIN1, NEGR1, NELL2, NEO1, NEU1, NFASC, NGFR, NHLRC3, NID1, NID2, NPC2, NPEPPS, NPTX1, NPTX2, NPVF, NQO1, NRCAM, NRP1, NRXN2, NRXN3, NSG1, NTM, NUCB1, OAF, OGN, OLFM1, OLFML3, OMD, OMG, OPTC, ORM1, ORM2, PAM, PAPLN, PAPPA2, PARK7, PCNT, PCOLCE, PCSK1N, PCSK2, PDIA3, PEBP1, PEBP4, PEPD, PFN1, PGAM1, PGD, PGK1, PGLYRP2, PI16, PIGR, PIK3IP1, PIP, PKM, PLA2G15, PLA2G2A, PLBD2, PLD3, PLG, PLOD1, PLOD3, PLS3, PLTP, PLXDC1, PLXDC2, PLXNB2, PNP, PODXL2, PON1, PPBP, PPIA, PPIB, PPT1, PRCP, PRDX1, PRDX2, PRDX5, PRDX6, PRELP, PRG4, PRKCSH, PRNP, PROC, PROCR, PROS1, PROZ, PRSS35, PSAP, PSAT1, PTGDS, PTK7, PTN, PTPRG, PTPRK, PTPRS, PTPRZ1, PVALB, PVR, QPCT, QSOX1, RARRES1, RARRES2, RBP3, RBP4, RCN1, RDX, REG1A, REG3A, RELN, RNASE1, RNASE4, RNASE6, RNASET2, RNH1, RS1, RTBDN, S100A1, S100A10, S100A11, S100A4, S100A6, S100A8, S100A9, SAA1, SAG, SBSN, SCG2, SCG3, SCG5, SCUBE1, SDF4, SELENBP1, SELENOP, SELL, SEMA3A, SEMA3B, SEMA3F, SEMA4B, SEMA7A, SERPINA1, SERPINA10, SERPINA3, SERPINA4, SERPINA5, SERPINA6, SERPINA7, SERPINB1, SERPINB12, SERPINB5, SERPINB6, SERPINC1, SERPIND1, SERPINE2, SERPINE3, SERPINF1, SERPINF2, SERPING1, SERPINI1, SEZ6, SEZ6L, SEZ6L2, SFN, SFRP1, SH3BGRL, SH3BGRL3, SHBG, SIAE, SIRPA, SLC3A2, SLC4A1, SLITRK2, SLPI, SMPDL3A, SNED1, SOD1, SOD2, SOD3, SORCS1, SPARC, SPARCL1, SPINK1, SPINK4, SPINT2, SPOCK1, SPOCK2, SPOCK3, SPON1, SPP1, SPTB, ST6GALNAC5, STC2, SULF2, TALDO1, TCN2, TF, TGFB2, TGFBI, TGM3, TGOLN2, THBS1, THBS4, THY1, TIMP1, TIMP2, TIMP3, TKT, TMEM132A, TMEM198, TMSB10, TMSB4X, TNR, TPI1, TPP1, TRH, TTR, TWSG1, TXN, TYRP1, UBA1, UCHL1, UNC5C, VASN, VCAM1, VCAN, VCL, VEGFA, VGF, VIM, VMO1, VNN1, VSIG4, VSTM2A, VSTM2B, VTN, VWA1, WFDC2, WFIKKN2, WIF1, XYLT1, YWHAB, YWHAE, YWHAG, YWHAQ, YWHAZ

Column: fphar-11-594087.nxml--Unnamed_0
Genes (12): CCL2, CXCL10, EGF, FLT1, HGF, IL13, IL3, IL6, IL7, LCN2, MIF, MMP9
